Gene lists read by software from the paper's tables and supplementary files (Rummagene). Names were converted to human gene symbols, whatever the organism studied; row order is not kept.

Genes (37): A1BG, AMBP, APOD, AXL, AZGP1, CD14, CD248, CD44, CD55, CLU, COL6A1, CP, CPN2, CSPG4, CUBN, EGF, EIF6, F2, FBN1, FGA, GAA, HSPG2, ICAM2, IL18BP, KLK1, KNG1, LRP2, MADCAM1, NECTIN3, PIGR, ROBO4, SERPINA1, SERPINA3, TWSG1, UMOD, VASN, VMO1
Column: main.nxml-Table_2-Gene_symbol

Genes (37): AMBP, APOD, AXL, AZGP1, BTN2A1, CD14, CD248, CD44, CD55, CLU, COL6A1, CP, CSPG4, EGF, ENDOD1, EPHB2, F2, FBN1, FGA, GC, HSPG2, IL18BP, KNG1, LRP2, OPCML, ORM1, ORM2, PGA5, PIGR, QPCT, SERPINA3, TFF1, TWSG1, UMOD, VASN, VTN, WFDC2
Column: main.nxml-Table_3-Gene_symbol

Genes (23): AMBP, APOD, CD248, CD44, CLU, COL6A1, CP, CSPG4, EGF, F2, FGA, HSPG2, IL18BP, JCHAIN, KLK1, KNG1, LRP2, MADCAM1, ORM1, SND1, UMOD, VASN, VTN
Column: main.nxml-Table_4-Gene_symbol

Genes (26): AMBP, APOD, CD44, CD55, CLU, COL6A1, CPN2, CSPG4, CUBN, EGF, F2, FGA, HSPG2, IL18BP, JCHAIN, KLK1, KNG1, LGALS3BP, LRP2, MADCAM1, PIGR, SERPINA3, TWSG1, UMOD, VASN, VTN
Column: main.nxml-Table_5-Gene_symbol

Genes (33): AMBP, APOD, AXL, AZGP1, CD14, CD248, CD44, CD55, CLU, COL6A1, CP, CPN2, CSPG4, CUBN, EGF, F2, FBN1, FGA, HSPG2, IL18BP, JCHAIN, KLK1, KNG1, LRP2, MADCAM1, ORM1, PIGR, SERPINA3, TFF1, TWSG1, UMOD, VASN, VTN
Column: main.nxml-Table_6-Gene_symbol

Paper: PMC12226074
